Paper: PMC5893414
Gene lists read by software from the paper's tables and supplementary files (Rummagene). Names were converted to human gene symbols, whatever the organism studied; row order is not kept.

Column: NIHMS944193-supplement-3.xlsx-Table_S1-Unnamed_1
Genes (530): SFRP4, ZDHHC11, IRF6, GTF2E2, PIP5K1C, VPS13D, FAU, ELOVL3, SDHAF2, SF3B4, CRTAC1, SLAMF7, USP25, AKR1C2, STK31, CHRNB1, ZNF572, APOBEC3A, CCHCR1, RUMY1, DIDO1, RNASET2, NHLRC3, TICRR, CAPN12, CLASP1, VEPH1, MPC2, CTNNBL1, PRMT7, NEK4, NAT1, IFT46, ENPP2, SIRT5, PEX26, RASSF1, ATXN10, ATP5F1C, UBE2I, SATB2, MFSD12, TMEM138, ACSM1, MLLT6, ZNF764, SIX4, THADA, S100B, AK2, SOCS5, ZNF469, CNOT6, TRIM54, SIL1, PSMD12, DCUN1D2, RUFY2, LCP1, ZNF558, ESR2, ECHDC2, SUPT4H1, SLC34A3, ZNF563, CDC42, ZNF440, CASP9, SRGAP2, PFN4, GLI4, PCDH1, PIK3IP1, RASGEF1B, PPP6R1, EDC3, DAB2, FADS1, NBPF1, EXOC3, UBAP2L, UBE2H, ZNF213, STK10, PDLIM3, HLTF, MRPL11, AKR1C1, ANKRD36, CCDC169, TUBAL3, VNN2, GTF3C2, HOMER2, MUC4, SLC35B2, CACNA1F, TC2N, BRD2, PRR5, KIF1B, ZNF276, ATP9A, PDE3A, FBXW8, PSD, BRD9, ITM2B, RAB40A, C1QTNF6, ST6GAL1, SNX13, HSPA6, TYW1B, CD40, FAS, ARID1A, PSORS1C2, MAPK13, GLYCTK, RUNX3, AMH, DERA, SAT1, SLFN12, MINDY3, FBXW10B, TERT, PUM3, APBB1IP, NOTCH2, BEST1, SLC35E2B, CACNA1A, ZNF529, AHCYL1, FZD8, GALT, RCN3, LRRC40, GPR39, ZDHHC4, ITFG2, UPK3B, DYSF, EXT1, CA4, GALNS, HBA1, ENG, CRIM1, SPESP1, IQCE, MAP3K12, DNASE1L1, FCSK, NTPCR, MAG, ZP3, RPS9, UBE2N, UNC93B1, RAB34, HLA-DQA2, C2CD2L, MMS19, ST3GAL3, PWP2, CDKL3, RNF207, TMEM150B, FCRLA, CPOX, CIPC, HSD17B6, MIF4GD, ZNF155, PRPF3, ITGA4, MUL1, ZNF561, SIRPB1, ADIPOR2, CA11, NSG1, SPI1, MALSU1, PASK, DISC1, UNC5A, RABGEF1, IMPDH2, ARHGAP27, RPLP2, SLC25A44, NT5DC2, ZNF550, PDCD6, POLR3C, FOXD4, MRI1, TINAGL1, ETV5, FAM153A, GTF3C6, WARS2, GFOD1, ZNF790, SIPA1L1, MINDY1, HERC3, LAIR2, KIF2A, TMEM140, TXNDC15, NUDT4, ZNF44, MME, PKN3, APOBEC2, BMF, ISG20, SLC16A10, CD2, UBE2C, TMPRSS5, CD4, OGFOD3, TRIM2, FCHO1, KCNJ5, MED1, PGM5, PHGDH, VSTM2L, CLCN4, AP2S1, RPS6KA2, MUC16, PPL, GTF2H4, RGS19, NPLOC4, TM4SF19, ITGB4, XIAP, OPA3, SF3A2, DSTYK, REEP2, FCGR2A, ANAPC5, P2RY13, GPR63, SLC25A52, ZNF428, LIPT1, DAAM1, ATP2B2, ACTR5, ZDHHC3, ATP5MF, NPIPB13, SULT1A2, RTCA, RARS2, RLN2, RAB3D, TESK2, ZNF134, PIAS3, MALL, LIN7A, FCRLB, TACR2, TRIP4, SYT5, SUGT1, MS4A6A, LRIG1, CCNP, AFF4, PLCG2, RIPOR2, HECA, KCTD20, TRMT2B, SYN2, ICAM5, NFYB, SLC9A8, HLA-DRB1, SLC9A7, PDGFA, PRUNE2, CUBN, NKAPL, SCN1B, GSTT2, ZNF383, DDX59, TSPAN10, TKFC, IL1A, FLI1, TPD52, HDAC10, BCAR3, IGF2, CBLN2, CNPY4, CLEC4E, COQ7, INAFM1, CYP27C1, LHX2, P4HA1, ZNF551, CDC42BPA, TMEM179B, RBFOX2, SUPT20H, PPP1R7, ZNF544, JADE2, MTG2, DLG1, PARG, CEP250, RCSD1, DMXL2, PLEKHN1, AMPH, SPAG6, CCL3, COMMD5, COL6A1, LYSMD1, SPECC1, PDPR, NCK1, PRKAR1A, ZNF606, ATP2B1, VIPR1, STX5, NOMO2, CDC23, VPS13B, LRRC4B, MECP2, ZNF345, IL12RB1, TIGD6, BPHL, BCL2, ERICH1, NAA16, CD300C, SHANK3, GYPC, MEP1A, LGALS8, NFX1, SETDB1, IGSF3, MORF4L2, SPATC1L, ZNF732, ZNF574, LSM7, ECM1, TRIM31, CREBBP, FCGR2C, IQUB, DIPK1C, ACOT1, EEF2K, P2RY8, GZF1, SARAF, ATP6V0D2, PLEKHM1, MAP1S, RYR2, TUBB2B, NOX1, SERPINB7, INSIG1, TRIM27, DHX34, ZNF322, NMI, KCNB1, TAX1BP3, ALDH7A1, RECQL5, DAG1, EGLN2, FZD1, ZNF251, ZNF225, GGPS1, TK2, ZNF622, POMZP3, RPS25, KANSL1L, IGF2BP3, UCKL1, C19orf53, C6orf136, ABTB1, PLEKHG6, PAWR, NSFL1C, MAPK6, TBC1D20, RNF182, YBEY, NRSN2, SERPINH1, ZNF284, EOLA1, NCALD, AQP3, SMUG1, TLCD3A, MAF1, PSMB5, TAS2R5, C8orf82, SERF1A, PSMC3, HMG20A, DNAJB1, NANP, TASL, NACAD, GLRX5, CSNK1E, RPS20, ZNF461, HMBS, LRRN1, ZNF665, MOB3A, RTP4, PEDS1, RELL1, RASA4, METTL16, CCND2, RANBP6, NBPF14, DUSP12, MST1, CACTIN, SHMT1, CRTC3, PTAFR, LSP1, AKR1A1, ZNF16, OLFML2B, ERAP2, TBC1D2B, TSPAN32, TTI1, ZNF688, SMIM8, PAK1, TTC19, ZNF575, FMO2, NLRP12, DUSP1, MID1IP1, CDKN2D, BLOC1S3, ZNF34, MYH14, DYNLT1, SPEN, FAM228B, ZNF429, CSKMT, SLC38A11, OXNAD1, RERG, CDH1, MTMR12, CCL23, MASP1, SF3B1, PPM1A, GPER1, RDH13, NQO1, HYI, GPR17, TTLL9, ERBB4, C3orf18, TRA2B, NPTXR, LIMS2, ARNT, HOXC4, TICAM1, MIS12, PDXDC1, HCCS, KRT15, PARD3, LPXN, IFI27, CPT1C, RIGI, ADGRE1, SRSF3, DNAJC5, HEBP1, KCNK17, INO80E, TMEM42, AHRR, CCDC146, NR2F6

Column: NIHMS944193-supplement-3.xlsx-Table_S2-Table_S2_Full_list_of_somatic_eQTLs_which_disrupt_or_create_transcription_factor_binding_motifs_in_four_or_more_patients
Genes (216): MUC4, GTF2E2, PDXDC1, ZNF16, TSPAN10, RUNX3, CDKL3, PRR5, RNF207, MAPK13, CACTIN, NCALD, ATP9A, DHX34, RELL1, CLCN4, IL1A, RPS25, EGLN2, PFN4, ZNF550, GSTT2, HBA1, CDKN2D, SIX4, LSM7, LHX2, APBB1IP, BEST1, SFRP4, PEDS1, TRIP4, SLC38A11, PLEKHN1, NEK4, RLN2, CYP27C1, TMEM138, HYI, SAT1, ANKRD36, EDC3, ZDHHC11, CIPC, MOB3A, RCN3, UPK3B, MUL1, KIF1B, SLC25A52, AHRR, RABGEF1, COL6A1, ARHGAP27, ZP3, ZNF544, MAP3K12, SERPINB7, GLYCTK, PWP2, LSP1, SMUG1, PEX26, GPR39, MTG2, ATXN10, NPTXR, FADS1, TMEM179B, CPOX, LRRC40, S100B, PRUNE2, SF3B1, CRTAC1, DERA, TRIM27, EXOC3, RASA4, SHMT1, PIP5K1C, IQUB, IFT46, RANBP6, JADE2, SYN2, RBFOX2, EEF2K, OPA3, NFX1, SERF1A, NBPF14, NFYB, ZNF469, DAAM1, HLTF, HMBS, NUDT4, PUM3, VIPR1, RTP4, NLRP12, AKR1C1, POMZP3, CD300C, C19orf53, FAM153A, STX5, ZNF34, PIAS3, CSKMT, NACAD, CACNA1A, ADIPOR2, TERT, LRIG1, INSIG1, EXT1, CTNNBL1, NPLOC4, ADGRE1, AQP3, FAU, PRKAR1A, LIPT1, UBAP2L, CLASP1, RNF182, PSMC3, BCL2, ATP2B2, SYT5, PPL, AK2, IRF6, SLC9A7, UBE2I, ZNF251, UNC5A, DNAJC5, FOXD4, BMF, MST1, DIDO1, MAF1, P2RY8, GFOD1, MALL, PDCD6, PCDH1, TINAGL1, TC2N, HERC3, KCNB1, BRD9, ZNF44, PLEKHM1, ZNF551, KCNJ5, APOBEC2, KCNK17, CCHCR1, CHRNB1, ZNF563, ACTR5, TRIM2, TM4SF19, ZNF134, CCL3, OXNAD1, ZNF284, KIF2A, CSNK1E, INAFM1, RERG, ZNF732, SNX13, TYW1B, HLA-DRB1, NBPF1, PLCG2, CRIM1, EOLA1, NPIPB13, C2CD2L, ZNF558, IQCE, C8orf82, PRMT7, FCGR2C, NOTCH2, ZNF606, RAB3D, MUC16, ST3GAL3, NR2F6, FAM228B, TRIM31, ARID1A, TTI1, GALNS, ATP6V0D2, ZNF213, TICAM1, CA11, MIS12, TBC1D2B, VSTM2L, MAG, TLCD3A, RIGI, VEPH1, RDH13, NQO1, C1QTNF6, HECA
